Paper: PMC3857301
Source: Rummagene, which extracts columns of genes from supplementary tables. Genes are given as human symbols even where the study used another organism, and not in the table's order.

Column: pone.0083211.s006.docx-0-Table_S5_Primer_sequences
Caption: all animals and treatments. Primers were manufactured by Invitrogen and sequences are shown in **table S5**  Primer sequences. (DOCX)  Click here for additional data file
Genes (10): ACTB, FABP4, ELOVL6, FBN1, THRSP, ALAD, FASN, GPD1, ATP5F1C, ACOX2

Column: pone.0083211.s002.xlsx-Support_table_1-Table_S1_Protein_annotation_normalized_abundance_by_group_and_treatment_effects
Caption: tissue (Figure 3D). Expression values for all proteins according to groups are shown in **Table S1**  Protein annotation, normalized abundance by group and treatment effects. (XLSX)  Click here for additional data file
Genes (606): SERPINH1, TPD52L2, PLIN4, ZSCAN16, CRYZL1, POLR1D, CYCS, GOLM2, SORD, GPX3, TRIM56, GPHN, FAH, EHMT1, VCP, CS, TSPAN14, UQCRQ, LCP1, KCTD11, SNCG, TTN, CP, PPP3CA, S100A10, PFN1, CSN1S1, ITGB6, ANK2, AHSG, MGST1, SERBP1, CD36, FBLN5, CRYL1, OPTN, ACOX1, TLN1, PRELP, CYRIB, CSRP1, ETFB, CLIC1, RIPOR1, SH3BGRL3, HNRNPH1, VKORC1L1, PHF5A, AHNAK, ALDH6A1, IVD, C1QBP, SH3PXD2A, PARK7, AKR1A1, NID1, ATP5PO, CLIC4, NELL2, GNG2, NAPA, QPRT, DIP2C, SLC25A3, ISOC1, PGD, CMYA5, CA2, ADIPOQ, HEPHL1, CDH13, MSN, CLEC3B, LAMC1, SULT1A1, PGRMC2, PPM1E, HMCN1, ECHDC1, MSRA, ZFYVE9, APOA2, PCNT, EMC7, BCL2L13, BCAP31, BCL7B, KIF5B, CAV1, TRPC7, CCDC24, GNAI2, PLIN1, ELOVL6, SLC25A4, LAP3, UQCRFS1, VDAC1, STAB2, CRAT, LYPLA1, CAV2, POSTN, ENO1, PTGR2, UQCRC1, RAP1A, SEPTIN7, RIDA, CAVIN2, FLNA, BCAN, CAPN2, CAP1, COL14A1, TF, KIAA1217, C9, KNG1, ALDH7A1, APOC3, MDH2, RBP4, MPST, GSTT1, SERPINA7, CALR, KLHL4, EIF4A1, RAB7A, GNB1, ATP5F1A, CRAMP1, ZNF345, HACL2, PSMA4, EFHD2, DCN, CAVIN1, S100A11, ZBTB16, CALU, MFAP4, GOT2, PRDX5, RFTN2, NMD3, DDT, PKM, NDUFV2, NCAM2, OGDH, NDUFA8, SPAST, PLEKHO2, MCAM, GLOD4, IMMT, AGPAT2, SOD2, PRDX2, CYB5B, SLC27A2, TP53BP2, HYOU1, DBT, FMOD, GATD3, COL5A2, PLG, OXCT1, VPS35, CHAF1A, PRDX3, ALDH3A2, NUTF2, RHOA, CTHRC1, RELCH, SEC22B, CNTN1, UQCRB, RRAS2, CNTN2, ANKRD28, ACACA, EPHX1, SERPINA1, ME1, PDIA3, YWHAG, GOT1, PTGR1, PSAP, FBP1, SLC16A7, MBP, ARHGDIA, CHD7, MYCBP2, ANXA5, RPS2, HBB, AIPL1, ACSL1, FABP4, CHMP2A, TXN, DNPEP, ESYT1, LGALS3, LAMA4, MAOA, SLC25A1, DLAT, SCP2, ACAA1, OGN, DYNC1H1, CENPT, KCNG2, NDUFS3, MTPN, DPY19L1, CTSD, CA4, VSX1, HSPB1, DNAH17, HSPA1B, PRDX6, SERPINA3, COX4I1, TMEM167A, CYC1, DDOST, OLFML1, HSP90AA1, BLVRB, SPTAN1, HSPD1, HNRNPA2B1, DPYSL2, SYN2, EEF1A1, NPM1, CCT4, HSPG2, HAPLN2, CDCA7L, EEF2K, UQCRC2, FIGLA, ACSS2, ITGB1, CSTB, TPI1, CCT3, GAPDH, ACAT2, FGF8, HINT1, CKB, MAL2, PLIN2, NCBP1, EPB41L2, C3, HSD17B12, RETSAT, ACTR1A, GPI, TAGLN2, CTSB, GPD1, ACOX2, COL3A1, DPT, ADAM17, SDHB, MFN2, VIM, XDH, COL15A1, TBCD, FH, HADH, MYO5C, CAMSAP1, MYH7B, SERPINF1, EIF5A, HPX, ATL3, CNDP2, ISOC2, DDHD2, ASPH, RAB5C, CORO6, MYO18B, RBL1, DSTYK, TNS1, EEF2, GRIA1, MGST3, GSN, SNTN, AMBP, ACAT1, RAD23A, VCL, UGGT2, APOA1, COL6A1, FAM114A1, BCAM, MYL12A, PCCB, COX6B1, AOC3, ALDH2, TINAGL1, RPS16, ATP5F1C, APMAP, ATP5F1D, CA5B, HADHB, ACTB, SPTBN1, DHRS7, CFH, DECR1, SERPINC1, ALAD, PGM1, ATIC, NLRX1, TKT, CARHSP1, BCKDHA, NUDT13, HNRNPD, TPD52, PPP1R1B, THRSP, IGF2BP3, ERP29, PRDX1, CANX, COL4A1, PSMB5, CAST, PLCH2, PGAM1, PGM2, LAMB2, KRT35, BPNT2, TXNDC5, SERPIND1, TALDO1, VTN, FABP5, ALB, SUCLG2, MANSC4, ABCA9, SERPINF2, DPYSL5, SNX9, MYH14, FGB, USP50, CYB5A, FGG, UCHL3, VPS4B, ACLY, NDRG2, DYNC1I2, HSPE1, MTHFD1, RPS6KA1, COL6A2, GLYAT, WARS1, PSMA1, CD81, ANXA4, AP1B1, PALM2AKAP2, RANBP6, HSPA9, APIP, BCHE, PC, CDKN1C, MDH1B, UQCRH, APLNR, G6PD, NQO1, MFAP5, RNH1, HSPA12A, AGL, A2M, FASN, ALDH9A1, ACSM1, MYO18A, ANXA2, COL1A2, PLEC, PRDM1, DLD, NDRG1, CDC42, RRAGB, TEX30, TTR, MGLL, SLC16A5, SLC7A8, ASPN, PEBP1, PRKAR2B, COPA, GRHPR, CAPZA1, FERMT2, USP14, S100A7, MPC2, COL4A2, ORM1, AKR7A3, CEP152, CLTC, RAB10, PTGIS, GLRX3, MARF1, SOD1, USP5, SURF1, FBN1, S100B, ATP1A3, TSTD2, ALDOA, H1-2, MTARC2, CCDC171, TAGLN, MYRIP, CLSTN1, CFB, LRRCC1, PPM1B, RABGAP1L, TUBB4B, ARF5, HSD17B10, CRK, RTN3, DBI, PALM, F13A1, TST, STXBP1, SLC39A2, APRT, MTRR, PDIA4, IDH1, PRKAR2A, PRSS1, ANXA3, LGALS1, KIDINS220, EIF3C, MAP2K1, P4HB, UBE2L3, ATP5F1B, CRYZ, CAPNS1, ILK, APOH, LMNA, CXADR, ACADS, LAMB1, MYL1, BGN, COL6A3, EHD2, CFL1, TUBA1A, SDHA, LUM, UGP2, ZNF496, H3-4, PGK1, LURAP1, ANXA6, VPS26B, GAN, SAMD7, RPLP0, MYH4, AHCY, PCK2, PDPR, VAMP2, CAT, ETFA, CPNE8, MIF, IDH3A, VGLL4, RPS27A, MAP2K2, LCN6, BSG, PPIA, ARF4, CLU, RANBP2, HNRNPAB, VDAC2, EXO5, NDUFS1, S100A4, SCD, H2BC5, MOXD1, NOP56, NEDD1, MDH1, RARS1, COX6C, LONP1, CYB5R3, GSTP1, SLAMF9, PDHB, PHB2, ENDOU, MARCKS, MYCT1, TMTC3, NPDC1, VAT1, KRT14, SORBS1, SERPINB8, SEC23A, SPARC, AP1AR, ECHS1, FBXL19, ATP5MF, AK3, PDIA6, COLGALT1, FGA, APOA4, NDUFS8, AHSA1, PPIB, DLST, PEA15, FKBP1A, KRT18, GDI2, GC, ACAA2, TPM2, ADD1, TGFBI, SELENBP1, HADHA, CRYAB, NME2, SOD3, SYPL1, ADIRF, CAVIN3, ITGA6, CPT2, ZNF837, OR8B12, PAFAH1B2, PEAK1, ATP1B1, MYL6, ARL6IP5, SCN2A, B2M, COXFA4
